Gene lists read by software from the paper's tables and supplementary files (Rummagene). Names were converted to human gene symbols, whatever the organism studied; row order is not kept.

Genes (927): A2M, ABCC3, ABLIM1, ACACB, ACKR1, ACSL1, ACTG2, ACTR2, ACTR3, ADAR, ADD3, ADGRG1, ADH5, ADK, AEBP1, AEN, AFF1, AGFG2, AGRN, AIM2, AKAP13, AKAP8, AKR1A1, AKR1B1, ALCAM, ALDH3B1, ALDH5A1, AMD1, ANKRD11, ANXA1, ANXA2, ANXA3, ANXA5, AP3D1, APOC1, APOE, APOO, AQP3, ARF3, ARHGAP32, ARHGDIB, ARIH1, ARL3, ARL4A, ARL4C, ARL6IP5, ARPC1B, ARPC2, ARPC5, ARPP19, ASAH1, ASXL2, ATF3, ATP1A1, ATP1B1, ATP2C1, ATP5F1C, ATP5ME, ATP6V0E1, ATP6V1A, ATXN7L3B, AZGP1, B2M, B4GALT5, BAG1, BAG6, BASP1, BBX, BCL11A, BCL2, BCL2L1, BCL6, BEX3, BHLHE40, BLNK, BLTP2, BLVRB, BNIP3L, BPTF, BRD2, BRD3, BRD3OS, BRD4, BST2, BTF3, BTG1, BTG3, BUB3, BZW2, CACNB3, CADM1, CALD1, CALM1, CALM3, CALR, CAMLG, CANX, CAP1, CAPZB, CAST, CAT, CBFB, CCND2, CCNG2, CCR5, CD55, CD63, CD81, CD9, CDC27, CDC37L1, CDC42BPA, CDH1, CDH2, CDH3, CDK2AP1, CDKN1A, CEBPB, CEBPD, CEP350, CFLAR, CHAF1A, CHD4, CHD7, CHI3L1, CHST15, CIB1, CKAP4, CKLF, CLEC2B, CLIC4, CLU, CNDP2, CNOT9, COL16A1, COL1A1, COL1A2, COL3A1, COL4A1, COL5A1, COL7A1, CORO2A, COX15, COX4I1, CPOX, CRBN, CREB3L2, CREG1, CREM, CRIM1, CRIP1, CSAD, CSF1R, CSNK1A1, CSNK1G3, CSRP2, CST3, CSTA, CTNNA1, CTNNB1, CTSB, CTSD, CTSH, CUTA, CXCL12, CXCL8, CXCL9, CXCR4, CYB561, CYB5A, CYB5R3, CYFIP1, CYP1B1, CYRIB, DARS1, DAXX, DBI, DCAF16, DCAF7, DCHS1, DDAH2, DDB2, DDIT4, DDX17, DDX21, DDX24, DENND2D, DGCR2, DGCR8, DHFR, DHX29, DICER1, DIPK1A, DLG3, DLGAP4, DNAJB9, DNAJC12, DNALI1, DNMT3A, DOK4, DPY19L1, DPYSL2, DRAM1, DSP, DSTYK, DUSP6, DUT, DVL3, DYNLRB1, DYNLT1, DYRK2, E2F1, EEIG1, EGFL7, EHD3, EI24, EIF2AK1, EIF3H, EIF4A2, EIF4B, EIF4G1, ELF3, ELK3, ELL2, ENO1, EPB41L3, EPCAM, EPHB3, EPHX1, EPS8L2, ERGIC3, ESD, ESRP2, ETV5, EVL, EWSR1, EYA2, EZR, F11R, FABP5, FADS1, FAH, FAM111A, FAM117A, FAM120A, FAM174B, FAR2, FAT1, FBXO34, FBXO9, FECH, FEZ2, FHL1, FKBP11, FKBP1B, FMOD, FN1, FNBP1, FNBP4, FOS, FOXO1, FTH1, FYN, G6PC3, GAB2, GADD45B, GALNT1, GALNT14, GALNT2, GALNT7, GATAD1, GBE1, GBP1, GBP2, GGA2, GIMAP6, GLG1, GLRX, GLRX3, GLRX5, GLS, GM2A, GMPR, GNAI2, GNAS, GNB1, GNG11, GOLGA4, GOLGB1, GOLPH3, GPNMB, GPR137B, GPX7, GRK5, GSK3B, GSN, GSTK1, GSTO1, GTF3C2, GTPBP8, GUSB, H1-2, H2AC6, H2BC5, H3-3B, HACD1, HBEGF, HEBP2, HECTD3, HHEX, HIF1A, HIPK1, HLA-B, HLA-C, HLA-DPA1, HLA-DPB1, HLA-DRA, HLA-DRB1, HLA-E, HLA-F, HLTF, HMG20A, HMGA1, HMGN4, HNRNPA1, HNRNPH1, HNRNPH3, HNRNPL, HNRNPU, HNRNPUL1, HOPX, HOXC6, HSBP1, HSP90B1, ICA1, ICAM1, ICAM2, IDS, IER3, IER5, IFFO1, IFI16, IFI30, IFITM1, IFITM2, IFITM3, IGFBP2, IGFBP4, IL15, IL32, IL6ST, ILF3, ING3, IQGAP1, IRF6, IRF8, ISCA1, ISCU, ISG15, ISG20, ISYNA1, ITGB1, ITM2A, ITM2B, ITM2C, IVNS1ABP, JARID2, JCHAIN, JUN, JUNB, KAT2B, KAZN, KCNH2, KCTD12, KDM3B, KDM4B, KDM5B, KHDRBS1, KIAA0930, KIF18B, KIT, KLF4, KLF5, KLHDC2, KPNA2, KPNA6, KRAS, KRT17, KRT18, KRT5, KRT7, KYNU, LAMP1, LAMP2, LAPTM4A, LARP1, LBH, LBR, LEPROT, LGALS1, LGALS8, LIF, LIMK2, LIPA, LITAF, LMNA, LMO2, LPCAT1, LRRC8B, LRRFIP1, LSS, LUC7L3, LY96, LYPD3, M6PR, MACF1, MACROH2A1, MAFF, MAFG, MAML1, MAN2A2, MAP2K3, MAP3K9, MAP4, MAPK13, MAPK14, MAPK6, MAPRE1, MARCHF6, MARCKSL1, MARK3, MAX, MBNL1, MCCC2, MCM4, MCM7, MCUB, ME3, MEA1, MED12, MED13L, MEF2C, MEST, MFSD1, MGAT4A, MGST2, MICAL2, MICALL1, MIEF1, MLEC, MMP9, MORC2, MPZL1, MS4A6A, MT1E, MT1F, MT1X, MT2A, MTA1, MTSS1, MUC1, MXI1, MYB, MYH10, MYH11, MYL12A, MYL9, MZB1, NACC2, NAMPT, NAP1L1, NBN, NBPF10, NCK2, NCOA4, NCOA6, NCOR2, NDEL1, NDN, NDUFS6, NEDD4L, NEK1, NENF, NFIC, NFKBIA, NHERF1, NME4, NMI, NMT2, NONO, NOP2, NOP53, NPC1, NPC2, NPEPPS, NPL, NR4A2, NRIP1, NSA2, NSL1, NSUN5, NUCB2, NUP50, NUSAP1, NUTF2, OGFRL1, OGT, OPN3, OPTN, OTUD4, P3H2, P4HA1, PADI2, PAIP1, PALLD, PAN2, PANK2, PARD3, PARP4, PARVB, PASK, PAX8, PCOLCE, PDCD10, PDCD4, PDE4C, PDE8A, PDE9A, PDIA6, PDLIM1, PDS5A, PEA15, PERP, PEX11B, PFKP, PHACTR2, PHACTR4, PHC2, PICALM, PIGA, PIK3CB, PIP4K2A, PIP5K1B, PIR, PKN2, PLAAT3, PLAAT4, PLAC8, PLEKHB2, PLEKHM1, PLPP1, PLSCR1, PLXND1, PMEPA1, POGZ, POLR1D, POLR2G, PON2, POU2AF1, PPARD, PPFIBP2, PPIF, PPIG, PPL, PPM1H, PPP3R1, PPP4R1, PPT1, PRDX2, PRDX6, PRKAR1A, PRKAR2A, PRKAR2B, PRKCA, PRKCI, PRRC2A, PRRC2C, PRUNE1, PSEN2, PSMB10, PSMB9, PSMD2, PSMD4, PSME1, PSME2, PSME3, PSME3IP1, PTDSS1, PTK6, PTMA, PTP4A2, PTPN12, PTPN2, PTPN4, PTPRO, PTTG1IP, PUM1, PURA, PXDN, PYCARD, PYGL, QKI, QPRT, QSOX1, RAB11A, RAB13, RAB20, RAB29, RAB2A, RAB31, RAB7A, RABGAP1, RAD1, RAD21, RALBP1, RANBP2, RAP1GAP2, RAP2A, RAP2B, RAPGEF2, RARG, RASSF4, RBCK1, RBM47, RBM8A, RBMS1, RBP1, RBPMS, RDX, RECQL, RFTN1, RGL2, RGS1, RGS10, RGS19, RHEB, RHOB, RHOF, RHOQ, RIOK3, RIPK4, RMND5A, RNASET2, RNF10, RNF103, RNF11, RNF13, RNF14, RNF24, RO60, RORA, RPL13A, RPL15, RPL22, RPL26, RPL31, RPL37A, RPL38, RPL7, RPN2, RPS17, RPS9, RRAGC, RRAGD, RSL1D1, RYBP, S100A6, SAMHD1, SART3, SAT1, SCAF11, SDC1, SEC14L1, SEC22B, SEC24A, SEC31A, SEC63, SECISBP2, SECISBP2L, SEL1L3, SELENOP, SERPINA1, SERPINB1, SERPINB8, SERPINB9, SERPINF1, SET, SETBP1, SF1, SF3A2, SF3B1, SF3B4, SFN, SFRP1, SFXN3, SGSM3, SH3BGRL, SH3YL1, SIDT1, SIDT2, SIK1, SINHCAF, SLAMF8, SLC12A8, SLC16A3, SLC16A7, SLC1A4, SLC23A2, SLC25A36, SLC25A38, SLC26A6, SLC31A2, SLC35E2B, SLC38A1, SLC38A2, SLC39A14, SLC39A6, SLC46A3, SLC48A1, SLC4A7, SLC5A6, SLC7A11, SMAD3, SMARCC1, SMARCD1, SMC5, SNCA, SNRK, SNRPE, SNTB1, SNUPN, SNX3, SOCS1, SOCS2, SON, SORT1, SOX4, SPAG9, SPARC, SPDEF, SPINT2, SPOP, SPP1, SPTBN1, SQSTM1, SRD5A1, SRPK1, SRPK2, SRRM2, SRSF5, SRSF6, SRSF7, SSBP2, SSH1, ST14, ST3GAL5, ST3GAL6, ST6GALNAC2, STAB1, STAT1, STAU1, STK24, STMN1, STN1, STOM, STRN3, STRN4, STX16, STX3, STX7, SUOX, SWAP70, SYNCRIP, SYNE1, SYNE3, SYNGR1, TACSTD2, TAGLN, TALDO1, TAP1, TAPBP, TAX1BP1, TAX1BP3, TBC1D5, TBC1D9, TBK1, TCF3, TCF4, TCF7L2, TCIRG1, TENT4A, TENT5C, TEX10, TEX2, TFAP2A, TFDP2, TFEB, TFPI, TGFB1I1, TGFBI, TGFBR2, TGM2, TGOLN2, THOC2, TIA1, TIMP1, TIPARP, TJP3, TMBIM4, TMEM176B, TMEM38B, TMEM45A, TMEM59, TMEM87A, TMPRSS2, TMT1A, TNC, TNFAIP2, TNFAIP3, TNFAIP6, TNFSF13, TNIP1, TNPO1, TNS1, TNS3, TOB1, TOP1, TOX4, TP53BP1, TPD52, TPD52L1, TPM1, TPM2, TPM4, TPP1, TPR, TRAF5, TRAK2, TRIB1, TRIM14, TRIM29, TRIO, TRMT5, TRPS1, TSC22D2, TSPAN5, TSPYL1, TTC13, TTC3, TTI1, TUBA1A, TUBA1B, TUBA1C, TUBA3C, TUBA3D, TUBA4A, TUBB, TUBB2A, TUBB3, TUBB6, TUFT1, TUG1, TUSC3, TXNIP, UBB, UBE2B, UBE2I, UBE2J1, UBE2L6, UBE2N, UBN1, UBR2, UBXN4, UCP2, UGDH, UPP1, UQCR11, UROD, USP15, UXS1, VCAM1, VCAN, VCL, VDR, VEGFA, VIPR1, VOPP1, VPS13A, WARS1, WASF2, WASHC4, WASL, WDR26, WIZ, WNK1, WNT5A, WSB1, WT1, WWP1, XBP1, ZBTB38, ZBTB43, ZBTB7A, ZC4H2, ZDHHC3, ZEB1, ZER1, ZFP36L2, ZMYM3, ZMYND11, ZMYND8, ZNF148, ZNF185, ZNF22, ZNF24, ZNF281, ZNF292, ZNF43, ZNF532, ZNF552, ZNF580, ZNF609, ZNF611, ZNF638, ZNF654, ZNF821, ZNF93
Column: 12859_2021_3972_MOESM1_ESM.txt--XK
Caption: Our computational framework mainly consists of two parts, AutoEncoder-based and DeepLIFT-based (Fig. **1**)  Additional file 1. A file in TXT format including a list of genes sorted based on contribution scores

Genes (918): A2M, ABCC3, ABLIM1, ACACB, ACKR1, ACSL1, ACTG2, ACTR2, ACTR3, ADAR, ADD3, ADGRG1, ADH5, ADK, AEBP1, AEN, AFF1, AGFG2, AGRN, AIM2, AKAP13, AKAP8, AKR1A1, AKR1B1, ALCAM, ALDH3B1, ALDH5A1, AMD1, ANKRD11, ANXA1, ANXA2, ANXA3, ANXA5, AP3D1, APOC1, APOE, APOO, AQP3, ARF3, ARHGAP32, ARHGDIB, ARIH1, ARL3, ARL4A, ARL4C, ARL6IP5, ARPC1B, ARPC2, ARPC5, ARPP19, ASAH1, ASXL2, ATF3, ATP1A1, ATP1B1, ATP2C1, ATP5F1C, ATP5ME, ATP6V0E1, ATP6V1A, ATXN7L3B, AZGP1, B2M, B4GALT5, BAG1, BAG6, BASP1, BBX, BCL11A, BCL2, BCL2L1, BCL6, BEX3, BHLHE40, BLNK, BLTP2, BLVRB, BNIP3L, BPTF, BRD2, BRD3, BRD3OS, BRD4, BST2, BTF3, BTG1, BTG3, BUB3, BZW2, CACNB3, CADM1, CALD1, CALM1, CALM3, CALR, CAMLG, CANX, CAP1, CAPZB, CAST, CAT, CBFB, CCND2, CCNG2, CCR5, CD55, CD63, CD81, CD9, CDC27, CDC37L1, CDC42BPA, CDH1, CDH2, CDH3, CDK2AP1, CDKN1A, CEBPB, CEBPD, CEP350, CFLAR, CHAF1A, CHD4, CHD7, CHI3L1, CHST15, CIB1, CKAP4, CKLF, CLEC2B, CLIC4, CLU, CNDP2, CNOT9, COL16A1, COL1A1, COL1A2, COL3A1, COL4A1, COL5A1, COL7A1, CORO2A, COX15, COX4I1, CPOX, CRBN, CREB3L2, CREG1, CREM, CRIM1, CSAD, CSF1R, CSNK1A1, CSNK1G3, CSRP2, CST3, CSTA, CTNNA1, CTNNB1, CTSB, CTSD, CTSH, CUTA, CXCL12, CXCL8, CXCL9, CXCR4, CYB561, CYB5A, CYB5R3, CYP1B1, CYRIB, DARS1, DAXX, DBI, DCAF16, DCAF7, DCHS1, DDAH2, DDB2, DDIT4, DDX17, DDX21, DDX24, DENND2D, DGCR2, DGCR8, DHFR, DHX29, DICER1, DIPK1A, DLG3, DLGAP4, DNAJB9, DNAJC12, DNALI1, DNMT3A, DOK4, DPY19L1, DPYSL2, DRAM1, DSP, DSTYK, DUSP6, DUT, DVL3, DYNLRB1, DYNLT1, DYRK2, E2F1, EEIG1, EGFL7, EHD3, EI24, EIF2AK1, EIF3H, EIF4A2, EIF4B, EIF4G1, ELF3, ELK3, ELL2, ENO1, EPB41L3, EPCAM, EPHB3, EPHX1, EPS8L2, ERGIC3, ESD, ESRP2, ETV5, EVL, EWSR1, EYA2, EZR, F11R, FABP5, FADS1, FAH, FAM111A, FAM117A, FAM120A, FAM174B, FAR2, FAT1, FBXO34, FBXO9, FECH, FEZ2, FHL1, FKBP11, FKBP1B, FMOD, FN1, FNBP1, FNBP4, FOS, FOXO1, FTH1, FYN, G6PC3, GAB2, GADD45B, GALNT1, GALNT14, GALNT2, GALNT7, GATAD1, GBE1, GBP1, GBP2, GGA2, GIMAP6, GLG1, GLRX, GLRX3, GLRX5, GLS, GM2A, GMPR, GNAI2, GNAS, GNB1, GNG11, GOLGA4, GOLGB1, GOLPH3, GPNMB, GPR137B, GPX7, GRK5, GSK3B, GSN, GSTK1, GSTO1, GTF3C2, GTPBP8, GUSB, H1-2, H2AC6, H2BC5, H3-3B, HACD1, HBEGF, HEBP2, HECTD3, HHEX, HIF1A, HIPK1, HLA-B, HLA-C, HLA-DPA1, HLA-DPB1, HLA-DRA, HLA-DRB1, HLA-E, HLA-F, HLTF, HMG20A, HMGA1, HMGN4, HNRNPA1, HNRNPH1, HNRNPH3, HNRNPL, HNRNPU, HNRNPUL1, HOPX, HOXC6, HSBP1, HSP90B1, ICA1, ICAM1, ICAM2, IDS, IER3, IER5, IFFO1, IFI16, IFI30, IFITM1, IFITM2, IFITM3, IGFBP2, IGFBP4, IL15, IL32, IL6ST, ILF3, ING3, IQGAP1, IRF6, IRF8, ISCA1, ISCU, ISG15, ISG20, ISYNA1, ITGB1, ITM2A, ITM2B, ITM2C, IVNS1ABP, JARID2, JCHAIN, JUN, JUNB, KAT2B, KAZN, KCNH2, KCTD12, KDM3B, KDM4B, KDM5B, KHDRBS1, KIAA0930, KIF18B, KIT, KLF4, KLF5, KLHDC2, KPNA2, KPNA6, KRAS, KRT17, KRT18, KRT5, KRT7, KYNU, LAMP1, LAMP2, LAPTM4A, LARP1, LBH, LBR, LEPROT, LGALS1, LGALS8, LIF, LIMK2, LIPA, LITAF, LMNA, LMO2, LPCAT1, LRRC8B, LRRFIP1, LSS, LUC7L3, LY96, LYPD3, M6PR, MACF1, MACROH2A1, MAFF, MAFG, MAML1, MAN2A2, MAP2K3, MAP3K9, MAP4, MAPK13, MAPK14, MAPK6, MAPRE1, MARCHF6, MARCKSL1, MARK3, MAX, MBNL1, MCCC2, MCM4, MCM7, MCUB, ME3, MEA1, MED12, MED13L, MEF2C, MEST, MFSD1, MGAT4A, MGST2, MICAL2, MICALL1, MIEF1, MLEC, MMP9, MORC2, MPZL1, MS4A6A, MT1E, MT1F, MT1X, MT2A, MTA1, MTSS1, MUC1, MXI1, MYB, MYH10, MYH11, MYL12A, MYL9, MZB1, NACC2, NAMPT, NAP1L1, NBN, NCK2, NCOA6, NCOR2, NDEL1, NDN, NDUFS6, NEDD4L, NEK1, NENF, NFIC, NFKBIA, NHERF1, NME4, NMI, NMT2, NONO, NOP2, NOP53, NPC1, NPC2, NPEPPS, NPL, NR4A2, NRIP1, NSA2, NSL1, NSUN5, NUCB2, NUP50, NUSAP1, NUTF2, OGFRL1, OGT, OPN3, OPTN, OTUD4, P3H2, P4HA1, PADI2, PAIP1, PALLD, PAN2, PANK2, PARD3, PARP4, PARVB, PASK, PAX8, PCOLCE, PDCD10, PDCD4, PDE4C, PDE8A, PDE9A, PDIA6, PDLIM1, PDS5A, PEA15, PERP, PEX11B, PFKP, PHACTR2, PHACTR4, PHC2, PICALM, PIGA, PIK3CB, PIP4K2A, PIP5K1B, PIR, PKN2, PLAAT3, PLAAT4, PLAC8, PLEKHB2, PLEKHM1, PLPP1, PLSCR1, PLXND1, PMEPA1, POGZ, POLR1D, POLR2G, PON2, POU2AF1, PPARD, PPFIBP2, PPIF, PPIG, PPL, PPM1H, PPP3R1, PPP4R1, PPT1, PRDX2, PRDX6, PRKAR1A, PRKAR2A, PRKAR2B, PRKCA, PRKCI, PRRC2A, PRRC2C, PRUNE1, PSEN2, PSMB10, PSMB9, PSMD2, PSMD4, PSME1, PSME2, PSME3, PSME3IP1, PTDSS1, PTK6, PTMA, PTP4A2, PTPN12, PTPN2, PTPN4, PTPRO, PTTG1IP, PUM1, PURA, PXDN, PYCARD, PYGL, QKI, QPRT, QSOX1, RAB11A, RAB13, RAB20, RAB29, RAB2A, RAB31, RAB7A, RABGAP1, RAD1, RAD21, RALBP1, RANBP2, RAP1GAP2, RAP2A, RAP2B, RAPGEF2, RARG, RASSF4, RBCK1, RBM47, RBMS1, RBP1, RBPMS, RDX, RECQL, RFTN1, RGL2, RGS1, RGS10, RGS19, RHEB, RHOB, RHOF, RHOQ, RIOK3, RIPK4, RMND5A, RNASET2, RNF10, RNF103, RNF11, RNF13, RNF14, RNF24, RO60, RORA, RPL13A, RPL15, RPL22, RPL26, RPL31, RPL37A, RPL38, RPL7, RPN2, RPS9, RRAGC, RRAGD, RSL1D1, RYBP, S100A6, SAMHD1, SART3, SAT1, SCAF11, SDC1, SEC14L1, SEC24A, SEC31A, SEC63, SECISBP2, SECISBP2L, SEL1L3, SELENOP, SERPINA1, SERPINB1, SERPINB8, SERPINB9, SERPINF1, SET, SETBP1, SF1, SF3A2, SF3B1, SF3B4, SFN, SFRP1, SFXN3, SGSM3, SH3BGRL, SH3YL1, SIDT1, SIDT2, SIK1, SINHCAF, SLAMF8, SLC12A8, SLC16A3, SLC16A7, SLC1A4, SLC23A2, SLC25A36, SLC25A38, SLC26A6, SLC31A2, SLC35E2B, SLC38A1, SLC38A2, SLC39A14, SLC39A6, SLC46A3, SLC48A1, SLC4A7, SLC5A6, SLC7A11, SMAD3, SMARCC1, SMARCD1, SMC5, SNCA, SNRK, SNRPE, SNTB1, SNUPN, SNX3, SOCS1, SOCS2, SON, SORT1, SOX4, SPAG9, SPARC, SPDEF, SPINT2, SPOP, SPP1, SPTBN1, SQSTM1, SRD5A1, SRPK1, SRPK2, SRRM2, SRSF5, SRSF6, SRSF7, SSBP2, SSH1, ST14, ST3GAL5, ST3GAL6, ST6GALNAC2, STAB1, STAT1, STAU1, STK24, STMN1, STN1, STOM, STRN3, STRN4, STX16, STX3, STX7, SUOX, SWAP70, SYNCRIP, SYNE1, SYNGR1, TACSTD2, TAGLN, TALDO1, TAP1, TAPBP, TAX1BP1, TAX1BP3, TBC1D5, TBC1D9, TBK1, TCF3, TCF4, TCF7L2, TCIRG1, TENT4A, TENT5C, TEX10, TEX2, TFAP2A, TFDP2, TFEB, TFPI, TGFB1I1, TGFBI, TGFBR2, TGM2, TGOLN2, THOC2, TIA1, TIMP1, TIPARP, TJP3, TMBIM4, TMEM176B, TMEM38B, TMEM45A, TMEM59, TMEM87A, TMPRSS2, TMT1A, TNC, TNFAIP2, TNFAIP3, TNFAIP6, TNFSF13, TNIP1, TNPO1, TNS1, TNS3, TOB1, TOP1, TOX4, TP53BP1, TPD52, TPD52L1, TPM1, TPM2, TPM4, TPP1, TPR, TRAF5, TRAK2, TRIB1, TRIM14, TRIM29, TRIO, TRMT5, TRPS1, TSC22D2, TSPAN5, TSPYL1, TTC13, TTC3, TTI1, TUBA1A, TUBA1B, TUBA1C, TUBA3C, TUBA3D, TUBA4A, TUBB, TUBB2A, TUBB3, TUBB6, TUFT1, TUG1, TUSC3, UBB, UBE2B, UBE2I, UBE2J1, UBE2L6, UBE2N, UBN1, UBR2, UBXN4, UCP2, UGDH, UPP1, UQCR11, UROD, USP15, UXS1, VCAM1, VCAN, VCL, VDR, VEGFA, VIPR1, VOPP1, VPS13A, WARS1, WASF2, WASHC4, WASL, WDR26, WIZ, WNK1, WNT5A, WSB1, WT1, WWP1, XBP1, ZBTB38, ZBTB43, ZBTB7A, ZC4H2, ZDHHC3, ZEB1, ZER1, ZFP36L2, ZMYM3, ZMYND11, ZMYND8, ZNF148, ZNF185, ZNF22, ZNF24, ZNF281, ZNF292, ZNF43, ZNF532, ZNF552, ZNF580, ZNF609, ZNF611, ZNF638, ZNF654, ZNF821, ZNF93
Column: 12859_2021_3972_MOESM1_ESM.txt--ENSG00000047597

Paper: PMC7821411
